Paper: PMC4914610
Source: Rummagene, which extracts columns of genes from supplementary tables. Genes are given as human symbols even where the study used another organism, and not in the table's order.

Column: main.nxml--Cytokine_Chemokine_pg_mL
Caption: No hypercytokinemia but differential cytokine/chemokine concentrations between waves are described. **Table 3**  Serum cytokine and chemokine levelsILI (n = 7)IL-2IL-4IL-6IL-10TNF-αIFN-γIL-17ACXCL10 (μg/mL)CCL2CXCL9 (μg/mL)CXCL8
Genes (7): CCL2, CXCL8, IL10, IL17A, IL2, IL4, IL6
